Gene lists read by software from the paper's tables and supplementary files (Rummagene). Names were converted to human gene symbols, whatever the organism studied; row order is not kept.

Genes (50): SH2B3, SYNPO2L, CDH1, LEFTY1, CAV1, ESR1, DPPA2, FGF4, EOMES, SIX1, MYL4, PDGFD, MEIS1, WNT8A, HOXB4, NKX3-1, F5, CRIPTO, ITPR3, PRDM14, SOX17, TEAD4, KCNIP2, PDGFRA, BAG3, MYL2, ATP2A2, PCSK9, HDAC9, KDR, NANOG, TFAP2C, MYBPC3, MITF, MYH6, WNT3, TBX5, CP, PLN, PLCE1, DNMT3B, NODAL, ISL1, POU5F1, TBX2, NRG1, SOX2, FN1, MESP2, CD9
Column: mmc6.xlsx-Literature-ESC
Caption: as the regulators mediated their dynamic expression that play critical roles in heart differentiation (**Table S5**)  Supplementary Table S5Literature curation of the genes, lncRNAs and circRNAs in network modules

Genes (996): BRWD3, FKBP8, TRIP11, TCFL5, GREB1L, PHF3, MITD1, ADAMTS19, CACNA1D, CARF, SLC25A24, EXTL3, UGGT1, PHC3, AP4E1, PRDM5, RIC8B, ARHGAP35, RAPGEF2, RPAP2, MIER1, TOP1, UBE2R2, SEMA3C, CHD7, ZFX, ARIH2, KCMF1, FARS2, DDI2, BUD23, COQ7, SP3, UBE2D2, PICALM, PEAK1, SMIM19, TCF12, NEK1, ALPK2, PTPRG, RELL1, ZC3H6, MORC3, SLC38A1, TDRD3, LIN52, CUL3, RBM23, ARIH1, ADPGK, ZNF644, MFSD8, COA1, TRIO, ARHGAP10, TLN2, RAPGEF1, ASAP1, CUL2, CENPF, SMARCC1, ATG7, NSUN6, NCOA3, PRKD3, LHPP, SRBD1, GPBP1L1, BACH1, MNAT1, QRICH2, BACE2, LARP4B, FARP1, RYK, BCKDHB, ARHGEF12, POLQ, POLR3A, CDK8, NEK4, STRBP, ATXN7L1, ILKAP, MYO10, LRPPRC, HMGCR, SYNDIG1, NDUFA10, RANBP17, ATR, BTBD9, ZNF577, STK33, SAMD4A, RNF19B, SUZ12, PPP6R2, GALK2, ATXN2, NEDD4L, HMGCLL1, FOCAD, SMAD6, ATP5F1C, DMXL2, SAAL1, DNAI4, LMNB1, DCUN1D4, URI1, LUC7L, GUCY1A1, NECTIN3, FCHSD2, MED13L, DNMBP, REL, USP45, HPRT1, RBM33, ATP11C, SNX13, DGKD, RBM39, PPP2R3A, HOMER1, ZSWIM6, FERMT2, S100PBP, XPO6, TMEM135, UBAP2, CAMTA1, CRPPA, TARBP1, SLC41A2, NUP58, ZNF608, DNAH14, ATXN7, KATNAL2, PTK2, HOOK3, CGNL1, EPB41L5, MDN1, SKIL, NSD1, RANBP9, DNAJC3, MAGI2, CCDC91, REPS1, TEP1, PRELID2, GARNL3, STIL, C3orf38, JPH1, UBA2, HDGFL3, DYRK1A, EMC2, NPAT, CPSF6, N4BP2, POLI, HCN1, RAB1A, RSF1, UBP1, WDR33, MDM2, HP1BP3, REV1, GLS, CBFA2T2, LONP2, NUFIP2, DCAF5, MGAT5, CAMSAP1, DNAJC6, CCDC134, EPB41L2, FAM169A, BICD1, RBM5, SDK1, PARP8, BRINP1, APLF, VAMP3, TTC39C, ZNF215, PEX3, EIF3H, TTC28, ZC3H7A, FOXP1, INTS6L, VAT1L, GEN1, TEX10, UGP2, AGTPBP1, SANBR, ATP6V1C1, CDYL2, KDM6A, CANX, ENC1, BZW2, IFT81, ZFYVE16, PAFAH1B2, HSPA4, MID2, CDK13, SHPRH, GPATCH2L, AMD1, CNOT1, CNOT2, TOPBP1, MED13, ARHGAP17, ARHGEF7, POLR3C, EGLN3, SSBP2, G3BP1, UPF2, BBX, FGD4, PAN3, UTRN, SAE1, KLHL8, SLC30A7, HAT1, EVC2, ADGRA3, ERICH1, EFCAB13, SHOC2, CHSY1, LIG3, PEX6, WDFY1, NF1, RPRD1B, RBPMS, KPNB1, RPS6KC1, SUMF1, PEX13, TMTC2, PDK1, TET1, MAPK4, COCH, LYPLAL1, SPAG16, TBC1D4, TMEM181, TET2, QTMAN, ORC4, EEFSEC, MYOCD, ZNF407, TM9SF3, TRPM3, DHTKD1, PDE3B, ITPR2, CTNNB1, RAPGEF5, CLEC16A, CNOT10, EPS15, TECRL, ESCO1, SCLT1, PHF12, R3HDM1, MESD, UBE3D, CDC73, DLG1, SEC31A, KIF7, ZDHHC17, APLP2, PELI2, VIRMA, CKAP5, WDR7, KDM5B, DIS3, NEBL, CAP2, EXOC6B, BIRC6, PPP6R3, UBR2, VAPB, DENND5B, UBR5, MIMS1, HAS2, MIPOL1, BMPR2, ZMYM4, PDE5A, ARFGEF1, MED30, FANCL, RBM26, AFF4, SPG21, NIPBL, LSM8, CACNB2, FOXK2, ZCCHC7, CHD1L, KCNH7, TMTC1, SPATA6, EIF4G3, HEATR5B, GON4L, KLHL24, HUWE1, STK39, RPRD1A, ATXN10, USP34, SLC22A3, WDPCP, TERF2, RUNX1T1, BMPER, ORC1, NPC1, RLF, BMP2K, BCL2L13, BTBD10, NAA16, PPIG, RAB11FIP1, KMT2E, CUL5, SPATS2L, VRK1, GINM1, FBXL5, HECTD4, CHD2, PSMB1, SETD2, UBXN2A, SLF2, TBCD, PMS1, HIBADH, NCKAP1, SPAST, HTT, CREBBP, MTR, TNPO3, ZNF800, GAN, CRIM1, SMAD2, BRWD1, DCAF17, SRPK1, HERPUD2, CEP350, YAF2, YEATS2, SFMBT2, ATM, ARB2A, FGFR1, FKBP3, ZNF133, TUT4, OGA, SEC24A, ZBTB20, NR2C2, TUBGCP3, TMEM245, HNRNPM, CHD6, TUSC3, PNN, TXNDC16, GLB1, SMARCA5, DIPK2A, CTCF, KIAA1328, GTF2F2, SOS2, TYMS, CEP85L, TPP2, SLC30A6, PPA2, CSNK1G3, EED, XRN2, ZDHHC21, ETNK1, SEPSECS, LRBA, SIPA1L2, PPM1D, CAMLG, WAPL, UBE2K, ATRX, ITPKC, ZGRF1, SLX4IP, PDCD11, STK3, TENM3, SPHKAP, FLVCR1, HSCB, FAM227A, PRTFDC1, ULK4, DDX17, FGGY, SMC3, RAB2A, ZNF148, FARP2, PDE4B, RICTOR, DIDO1, AKAP12, BAZ2B, RAB23, AP2S1, DAP3, ZNF91, PLPBP, ERBIN, ZKSCAN1, FCHO2, HACD1, HPS5, RERE, PPP1R9A, GAPVD1, YTHDF2, MBOAT2, SLTM, BRIP1, FAM13B, LMTK2, EZH2, MAPK8, MLH3, PCCA, PAK1, AASS, ROR2, ZCCHC17, MARK4, CTBP1, FBXW4, SCMH1, FUNDC1, SLC25A32, PLEKHM3, GOLIM4, DENND5A, CHST15, CCDC171, PLAG1, KIF20B, CORIN, TTN, NCOA2, SCAI, FASTKD1, ZNF236, EIF5B, PUM1, EMSY, EMB, HYCC1, SUCO, ERC1, ZFAT, TTBK2, NSD2, BNIP3L, POLR2A, MEF2A, POC1B, VPS35L, TPST1, CHD9, MAN2A1, CCT2, FTO, TBC1D31, MGA, SOBP, PTBP2, RTN4, SENP6, INO80, METTL3, RALY, UTP18, LARP1B, GRK3, DENND1A, CD2AP, ESYT1, DCBLD2, TRA2B, RARS1, CACHD1, TRIT1, HIPK2, MAP3K4, CCDC7, TANK, PDHX, SWT1, CLNS1A, MANBA, UCHL5, NUP54, ABHD2, TENT2, CNKSR3, FAT3, EMILIN2, PCMTD1, ST7L, VPS13C, KATNAL1, UBQLN1, CCDC66, PSD3, CELF2, RNF13, PDS5B, BARD1, PALS1, RAVER2, EIF3E, JMJD1C, PPP4R3A, TIMMDC1, ARHGAP32, PDIA4, GSPT1, FNDC3B, CCDC50, FAM216A, MOB1B, TMEM132D, CDH2, HM13, PTPRD, MLIP, BBS9, ZNF418, MAML3, BRD10, PALS2, XPO4, PTPN13, SCAP, GABPB1, PLOD2, ZNF483, MTARC2, FUT8, ERCC6L2, HIPK3, BLM, ZNF292, FANCB, TMED2, DEK, STAG1, ATP9B, PXYLP1, CDC42BPB, KIFAP3, ARHGAP26, USP54, ELF2, AFF1, USP28, RNF19A, UBR1, TRPC1, DNMT3B, YME1L1, IGSF1, DENND4C, CDK19, CEP70, AAGAB, CDKAL1, AMBRA1, YPEL1, KPNA5, RYR2, MAN1A2, KANSL1L, FAM120A, TMTC4, SH3GLB1, LRIG3, ARID2, PDS5A, KANSL2, NUP98, FBXO7, BTAF1, CCNB1, ETFA, ECPAS, MARK3, MCF2L2, ISOC1, BROX, ADAMTS6, ADAM22, PLCE1, SEPTIN2, WAC, CCSER2, TRPM7, NIPSNAP2, PUM2, ASXL3, HNRNPH3, PDE8A, VMP1, RSPO3, PRR14L, EDEM1, ROCK1, UIMC1, STX6, CORO1C, REPS2, LRRFIP1, CATSPERE, IARS1, NADK2, PTPRM, DENND1B, ZMYM1, PALLD, STXBP5, NIT1, DIAPH2, ZNF766, MBTD1, APP, GCC2, RSRC1, SHANK2, PRMT3, ATAD2, TMCC1, LRP6, SLC8A1, AP3B1, MINAR1, UXS1, GOLPH3, KLHDC4, TSN, STT3B, SNX1, EEA1, NRDC, ENTPD4, TSHZ2, PPM1B, SMO, CHRNA5, RHBDD1, ZDHHC3, KRABD5, DOCK4, TNPO1, PPM1A, SETD3, TNFRSF21, ALS2, GIGYF2, QSER1, TASP1, USPL1, CCT3, ATP6V1D, CRKL, ZNF462, TBC1D1, PSEN1, ZFPM2, SIRT5, ADARB1, ANKRD13C, ZC3H14, KMT2C, CDYL, USP25, PARD3, ANKRD26, HIF1A, NEMF, ARHGAP12, RNGTT, HERC4, USP1, RBBP8, FBXW7, RGS12, CCDC14, SLC39A8, NEIL3, NCOA1, ELP3, PCNX4, FBXO11, ZDBF2, MKLN1, VPS13D, TNIK, PTPRA, LEPROTL1, ELK4, RAB18, CLPX, ASH1L, RNF152, RRP36, KLHL5, ACVR2A, RMDN3, TRIM24, DYM, SMG1, INTU, ZMPSTE24, AFTPH, ZBTB35, SIRAL2, MINDY3, TICRR, TENM4, PLCL2, SPG11, SLC45A4, MB, SP1, ARHGAP5, ZMYND11, WDFY3, ZMYM2, TOM1L1, CNIH4, ALG8, ANKRD17, ZNF263, DPP8, ZBTB46, EXOG, MED12L, TSPAN18, FGD6, MAN1C1, PIK3C2A, ANKIB1, HECTD1, DDHD1, AEBP2, GGPS1, VCAN, KIAA1958, IGF2BP3, TAOK1, RBM3, DCP2, STRN3, CLIP1, EVI5, ENPP1, TASOR2, SLC4A7, SRSF4, TEAD1, NARS2, EIF3M, FAM114A2, LIFR, FOXJ3, PHIP, QKI, SMYD3, NUP153, XPO1, TNFRSF11A, SNX27, EXOC2, CNTLN, SLC37A3, MARCHF6, TCEANC, AARS1, KAT6B, LZIC, ESRRG, CNOT6, SLC38A2, BNC2, ZMYND8, ADAM10, RB1CC1, ZNFX1, LMBR1, PAIP2, NDUFS1, HERC1, RASGRF2, MAPK1, FAM20B, SCAF8, DOCK1, LDLRAD3, RNF149, SMAD5, PLEKHA5, ARL13B, MPZL1, CAMSAP2, ZNF124, RBM41, INTS2, SLC39A10, ZNF730, USO1, KTN1, RABEP1, PHF21A, ZNF778, FBN2, THADA, PKN2, DNA2, FANCM, ZZZ3, PI4KB, ATP2B1, POLR1E, N4BP2L2, RHOBTB3, PIK3C3, CEP95, USP14, ZNF398, CAPRIN1, PSMA4, SH3GL3, MTHFD2L, HADH, ZC3HC1, ANK2, ATG2B, RIMS2, STAM, CLASP1, GANAB, GSK3B, BRAF, UACA, PHF7, RBM6, CLSTN2, VPS13A, MAP3K7, PDLIM5, ZFAND6, MRPS35, GALNT7, WDR41, SGPL1, UBE3A, RAD23B, TMEM138, UNC45B, PRDM2, WDR49, ZBTB44, TBCEL, FAT1, FAF1, OSBPL10, ASXL1, TRIM33, MAP3K1, KCNN2, AFF2, GLE1, ABHD17B, ATG3, MAPKAP1, MTCL1, GRM4, SIPA1L1, DDX6, POMT1, STK38, RNF170, MYO9A, CCDC88A, GDI2, ACSS3, CASK, EPHB4, PPP4R1, GAB1, TRAF5, HERC3, MAPK9, ZNF609, SCFD1, WWC3, NFKB1, UBAC2, ZNF121, NAB1, PPFIA1, PREPL, HMBOX1, CDK17, PRPF39, PAPOLA, CDK14, SETBP1, PLPP3, PSMA7, IFT88, IFNLR1, ICE2, ADGRL2, ST3GAL6, FLT1, ATF6, ATF7IP, CPD, FERMT1, SLAIN2, RASA1, ARID1B, CLASP2, ATRNL1, USP30, FRAS1, CBR4, LPAR1, WDR20, ZBTB40, VWA8, GOLGA1, CECR2, VPS13B, AGO2, PAPSS1, MAPDA
Column: mmc4.xlsx-Sheet1-Host_gene_Ensemble_ID
Caption: with temporal expression were identified (Fig. 2a-c and Supplementary Table S1, Supplementary Table S2, **Supplementary Table S3**)  Supplementary Table S3The circRNA expression patterns during heart differentiation

Genes (994): MAPK1, DENND4C, RYK, SRSF4, HUWE1, EIF3H, ORC1, MBTD1, SETBP1, EGLN3, FAM20B, CLPX, PCMTD1, YPEL1, PDE3B, FERMT2, SDK1, ZFYVE16, VAT1L, HIPK2, ZGRF1, VAPB, NEK1, SCNM1, EMSY, KLHDC4, NUP98, FARP1, PDCD11, ARHGAP32, GIGYF2, EVC2, HSCB, CORIN, ESCO1, STK33, PPM1D, ENPP1, ZNF263, PPP6R2, ESRRG, NR2C2, ZMYND11, TMEM132D, SIPA1L2, SEC31A, MAML3, MAPK8, RBM33, TET1, RNF19A, GINM1, SAAL1, CD2AP, RANBP9, SP1, TUSC3, RBBP8, EXOC6B, RNF13, KMT2E, MAPKAP1, ZNF462, TCF12, TEP1, C3orf38, WDFY1, HPS5, PDE4B, TUT4, CLNS1A, DDX6, BICD1, PICALM, NAB1, HIPK3, ATF6, RBM6, PMS1, MCF2L2, XPO6, PREPL, TMCC1, RBM23, LONP2, SLC37A3, LIN52, CCDC134, USP14, MKLN1, FRAS1, UXS1, UPF2, STX6, HACD1, ADPGK, CEP95, CAMSAP1, HNRNPM, GOLGA1, SMC3, ANK2, ATP11C, SLC8A1, TSN, CAMSAP2, PRPF39, PSMA7, WDR33, ESYT1, RNGTT, EPB41L5, BRIP1, SLC25A24, FOXP1, FUNDC1, PI4KB, NUFIP2, DLG1, PAK1, TARBP1, DYRK1A, AKAP12, BTBD9, TDRD3, RLF, PEX6, PRDM2, HMBOX1, BIRC6, TRIP11, HEATR5B, ARIH2, ZNF292, ALPK2, MFSD8, ITPKC, TM9SF3, TMEM181, SLC38A1, POLQ, CNKSR3, MITD1, PTK2, CAP2, HERC4, ZMYM1, TRAF5, YTHDF2, SLX4IP, PAPSS1, RALY, FBXL5, FAT1, WDFY3, MDM2, LMNB1, BRINP1, ARHGAP17, ATP2B1, NCOA1, HOMER1, UCHL5, NRDC, BTBD10, FAM13B, YME1L1, CTNNB1, CGNL1, MTCL1, PHC3, SCAI, DNMT3B, TBC1D4, TRIT1, UBE3A, SHANK2, ERC1, DCBLD2, MAP3K7, TRIM24, CCDC91, POMT1, GLS, JPH1, AMBRA1, IGF2BP3, ZKSCAN1, ATR, MESD, EIF3E, GLE1, ARHGAP26, LRPPRC, CAMLG, BRD10, SMAD5, PEX13, SUZ12, TENM4, SEC24A, AMD1, SPATS2L, PPM1B, KLHL24, PKN2, SEMA3C, BRWD3, HNRNPH3, KIF7, SIPA1L1, SPAST, ZNF483, HSPA4, LMBR1, FAM120A, SNX27, SGPL1, ERCC6L2, BMPER, ICE2, MYO9A, ZMYM2, DIDO1, HDGFL3, PUM1, RASA1, HAT1, ADAM10, SCMH1, SCAF8, TTC28, FAM114A2, FERMT1, GAPVD1, ITPR2, WAC, TOPBP1, CEP350, GABPB1, FGD6, TMTC4, CELF2, NEBL, ROR2, SHOC2, WAPL, PRTFDC1, CNOT1, TCEANC, QRICH2, IFT81, AGO2, TOP1, SENP6, SMG1, FAF1, CPSF6, UBAP2, TRIM33, TMEM135, SPATA6, RAB1A, INTU, DPP8, PPM1A, SLC4A7, SLC25A32, SYNDIG1, EVI5, HECTD4, CCT2, BBX, MEF2A, SHPRH, PSMA4, TMED2, SLC22A3, HERPUD2, PCNX4, BACH1, SMARCA5, POC1B, GAB1, ETFA, PLCL2, KTN1, SETD2, BROX, ZZZ3, HOOK3, ZNF609, CNOT10, CBFA2T2, SLC45A4, PLEKHA5, DDX17, CENPF, STIL, KPNB1, RAVER2, ECPAS, MED30, REPS2, DNA2, CHD2, ATAD2, MOB1B, UBE2K, FBN2, LUC7L, KLHL5, ZNF577, ADAMTS19, ATRNL1, RSRC1, BCL2L13, PDS5A, UBAC2, TRPC1, TTN, CLSTN2, ZSWIM6, KANSL2, TOM1L1, BACE2, RBM5, ERICH1, MAP3K4, EEFSEC, NCKAP1, ABHD17B, GRM4, APLP2, RPS6KC1, CUL5, USP25, POLR3C, DENND5A, PEX3, CLASP1, FNDC3B, BZW2, DHTKD1, MAPK4, HMGCR, PDK1, TRA2B, GOLPH3, MIER1, RIMS2, FARS2, SETD3, FTO, ZBTB46, ZDHHC17, PLOD2, HAS2, FBXO7, SMYD3, ZNF418, USP34, SLC39A8, PEAK1, KIF20B, INTS2, PPP6R3, TUBGCP3, EED, PAN3, PDS5B, KCNH7, GPATCH2L, RBM26, TERF2, RPAP2, MORC3, ACVR2A, SNX1, FAT3, UACA, GGPS1, UBXN2A, CDKAL1, ASH1L, ZNF407, LZIC, FOXJ3, CATSPERE, CCDC66, AFF2, ANKRD26, ALS2, ZFPM2, NIPBL, CNIH4, RMDN3, RPRD1B, REV1, NDUFA10, CDYL, FAM216A, DNAI4, CANX, WDR41, ZDHHC21, ASXL3, PRMT3, GAN, USPL1, NEDD4L, CACHD1, PTBP2, ANKRD17, EXTL3, ULK4, ARHGAP12, WDR7, PHIP, SPAG16, MARK3, TPP2, BUD23, IARS1, NIT1, ETNK1, TCFL5, MTR, NARS2, RNF170, BRWD1, CEP85L, HMGCLL1, STXBP5, ZNF133, RBM3, USP45, YAF2, TTBK2, KATNAL1, CCNB1, DIPK2A, MED13L, CECR2, RHOBTB3, PTPRD, TBC1D31, LRRFIP1, PLAG1, PLCE1, N4BP2, BTAF1, BMP2K, AGTPBP1, NPC1, TMTC2, TASOR2, CDYL2, PIK3C3, TBCD, GANAB, RAD23B, CNOT6, SPG11, TYMS, DENND1B, RAB23, CCSER2, TNIK, CSNK1G3, XPO1, GEN1, EPHB4, TBCEL, SSBP2, LHPP, PDE5A, DNAJC6, MLH3, PLEKHM3, FBXW7, BAZ2B, TXNDC16, CDK19, SUMF1, CLIP1, RUNX1T1, UBR2, TANK, PALS1, BMPR2, HP1BP3, USP1, TIMMDC1, CARF, MB, CEP70, REL, VIRMA, STAM, ROCK1, ERBIN, UGP2, LIFR, EMB, SLC41A2, OSBPL10, SLAIN2, QSER1, TASP1, SH3GL3, MANBA, VAMP3, BBS9, CAMTA1, BNC2, LIG3, LARP1B, FUT8, SPG21, FBXW4, ARHGEF12, KRABD5, CCT3, ZNF91, ZNF800, TNFRSF21, STK39, ADGRA3, TENM3, ZC3H14, PAPOLA, EPS15, UNC45B, UBR5, PIK3C2A, FLT1, PRRC2B, POLR1E, SPHKAP, PAIP2, GALK2, WDR20, MDN1, MAN1A2, USP28, UBE3D, TMEM138, UBQLN1, POLR2A, PHF3, ZMPSTE24, TICRR, ARID1B, EMILIN2, ZFAND6, ZBTB40, R3HDM1, CUL3, INO80, ZCCHC7, TMEM245, EXOG, ZNF644, UGGT1, DDI2, TET2, GSPT1, MINDY3, ARHGAP10, DOCK4, CACNB2, UBE2D2, NSD2, QTMAN, DDHD1, DNAH14, CHD1L, DNAJC3, SCAP, NECTIN3, SMIM19, JMJD1C, NUP54, CCDC7, DCUN1D4, REPS1, BRAF, NEK4, RAB18, UTRN, RASGRF2, PRR14L, ZBTB20, TRIO, ATRX, KMT2C, RAB11FIP1, CAPRIN1, APP, VWA8, DYM, UBE2R2, ISOC1, NEIL3, CHST15, ILKAP, PPA2, HM13, AP4E1, PTPRG, HIBADH, SMO, WDPCP, KCMF1, ATP6V1C1, VPS13C, ZC3H7A, SFMBT2, SMARCC1, ATXN10, GON4L, SKIL, MAPK9, VPS13A, BLM, PRDM5, RGS12, VPS13D, FANCB, FARP2, RHBDD1, ABHD2, PSD3, NSUN6, PLPP3, ZBTB35, PAFAH1B2, SOBP, ZNF124, ARHGAP35, PHF7, ZDBF2, FGGY, UIMC1, UTP18, ZC3H6, DCP2, SCLT1, MAP3K1, NF1, ZMYND8, NFKB1, ADARB1, LDLRAD3, SANBR, ST3GAL6, SIRAL2, ORC4, SLC30A6, CRKL, CLASP2, CCDC50, ARB2A, HYCC1, METTL3, ADAMTS6, AEBP2, ENC1, AP2S1, KPNA5, RBM39, QKI, ZBTB44, USP54, TENT2, CHRNA5, ARHGEF7, RSF1, CASK, NCOA2, EZH2, EXOC2, UBA2, NUP153, DIS3, ATM, ARHGAP5, ST7L, ELF2, EFCAB13, LSM8, FANCM, CKAP5, RB1CC1, ENTPD4, EDEM1, USP30, TBC1D1, ZNFX1, RAB2A, DMXL2, DENND5B, STRN3, STK38, CCDC88A, GOLIM4, ZNF236, FAM227A, ANKRD13C, PCCA, SLC39A10, STK3, PXYLP1, CCDC14, AFF4, YEATS2, NSD1, GDI2, CBR4, HIF1A, SEPSECS, PSMB1, FOXK2, SLF2, TTC39C, MAGI2, PPP4R1, MBOAT2, SMAD6, CLEC16A, RSPO3, VPS13B, GPBP1L1, GALNT7, ATXN2, RICTOR, CRIM1, HPRT1, RAPGEF5, MAN1C1, WWC3, HADH, PPP2R3A, DCAF17, MED13, PRKD3, PDHX, XPO4, PHF12, EMC2, CDH2, AARS1, EEA1, ATG7, BNIP3L, LRBA, CNTLN, DIAPH2, SIRT5, MAN2A1, SCFD1, ARFGEF1, TMTC1, KANSL1L, ARIH1, DAP3, AASS, SRBD1, VCAN, ZNF215, MIPOL1, ZNF766, FGFR1, FGD4, IGSF1, SUCO, RERE, CHD7, RAPGEF2, EPB41L2, LEPROTL1, CHSY1, NIPSNAP2, PARD3, RNF149, HERC3, AFTPH, ZDHHC3, NCOA3, STT3B, LRIG3, CDC42BPB, CHD9, ADAM22, KIAA1958, UBP1, RBPMS, PPFIA1, ZNF148, ZNF398, USO1, SLC38A2, LRP6, WDR49, PTPRM, RRP36, RYR2, CRPPA, IFNLR1, ATXN7, RBM41, MAPDA, RTN4, TNPO3, N4BP2L2, TPST1, MGA, SAE1, SOS2, RNF152, PPP1R9A, FAM169A, S100PBP, KATNAL2, PUM2, PARP8, TSPAN18, DOCK1, TLN2, ATXN7L1, PTPN13, PPIG, NPAT, CORO1C, PRELID2, RABEP1, ATG3, ZNF608, FBXO11, ZNF121, MLIP, ADGRL2, SWT1, KAT6B, NADK2, KCNN2, ZC3HC1, TECRL, SP3, PALLD, MTHFD2L, CDK14, HCN1, SAMD4A, ASXL1, DENND1A, GSK3B, HTT, UBR1, APLF, STRBP, FANCL, PSEN1, DEK, ARID2, VMP1, MNAT1, OGA, CNOT2, XRN2, GUCY1A1, RIC8B, KIFAP3, CDK13, HERC1, ATG2B, DGKD, BCKDHB, CTCF, ZNF730, PTPRA, PLPBP, CPD, INTS6L, GREB1L, CREBBP, THADA, PELI2, TRPM7, NAA16, DNMBP, PDLIM5, ALG8, GCC2, SH3GLB1, ELP3, G3BP1, EIF4G3, FCHO2, MARK4, AFF1, LMTK2, TAOK1, MED12L, MGAT5, RANBP17, URI1, ZNF778, FASTKD1, TEX10, CTBP1, ANKIB1, ATP6V1D, KDM5B, FOCAD, POLI, RAPGEF1, ASAP1, TNFRSF11A, TRPM3, GRK3, LPAR1, MYO10, RNF19B, HECTD1, COQ7, MID2, COA1, VPS35L, ATP9B, SLTM, SMAD2, PHF21A, ZCCHC17, ZFX, RPRD1A, FKBP8, MPZL1, GARNL3, CDC73, MYOCD, MINAR1, CACNA1D, SNX13, ACSS3, PNN, RELL1, AP3B1, EIF3M, MIMS1, EIF5B, NUP58, KLHL8, ZMYM4, CHD6, TEAD1, NDUFS1, FKBP3, SRPK1, CUL2, CDK17, LARP4B, AAGAB, POLR3A, LYPLAL1, ELK4, MRPS35, KIAA1328, PDE8A, BARD1, KDM6A, ARL13B, STAG1, ZFAT, VRK1, CCDC171, GTF2F2, CDK8, FCHSD2, PPP4R3A, COCH, SLC30A7, ATF7IP, PDIA4, FLVCR1, DCAF5, RARS1, GLB1, ATP5F1C, TNPO1, TSHZ2, NEMF, IFT88
Column: mmc4.xlsx-Sheet1-Host_gene_symbol

Genes (34): F2RL1, NANOG, NODAL, JADE1, CRIPTO, NEFH, POU5F1, PCSK9, DRAXIN, LITAF, PLEKHO2, LEFTY1, TRIM71, SLC29A1, TRIP6, MYBL2, ZDHHC22, DNMT3B, TEAD4, SERPINB9, SH2B3, CD9, OSBPL10, SOX2, TFAP2C, DPPA2, SHMT2, DPPA4, PRDM14, CSNK1E, ZSCAN2, ITPR3, CAV1, CDH1
Column: mmc5.xlsx-ESC-Node-1
Caption: regulated by TFs. We thus included TF regulation into these modules (Fig. 5b and **Table S4**)  Supplementary Table S4The network modules for the specific stage of heart differentiation

Genes (11): SEZ6L, SOX17, CNKSR3, TBXT, EVX1, EOMES, WNT8A, MESP2, WNT3, SP5, FGF4
Column: mmc5.xlsx-MES-Node-1
Caption: regulated by TFs. We thus included TF regulation into these modules (Fig. 5b and **Table S4**)  Supplementary Table S4The network modules for the specific stage of heart differentiation

Genes (13): LRRC63, PLCE1, MEIS1, CBLN2, CLSTN2, SLC7A2, FN1, LAMA1, NKX3-1, NRG1, ISL1, SIX1, PDGFRA
Column: mmc5.xlsx-CP-Node-1
Caption: regulated by TFs. We thus included TF regulation into these modules (Fig. 5b and **Table S4**)  Supplementary Table S4The network modules for the specific stage of heart differentiation

Genes (36): ATP2A2, ATP1B1, MYL2, NME7, HDAC9, TBX5, TBX2, TANC1, GOLIM4, ETV1, SLC35F1, KDR, MYL4, SEMA6D, MYBPC3, LYSMD4, PDGFD, DDI1, PPP1R12B, F5, HOXB4, SLC22A10, ESR1, BAG3, KCNIP2, KLRC4-KLRK1, PLCL1, PLN, MAST4, MYH6, HSPB7, GFY, MITF, CNTN5, MYZAP, SYNPO2L
Column: mmc5.xlsx-CM-Node-1
Caption: regulated by TFs. We thus included TF regulation into these modules (Fig. 5b and **Table S4**)  Supplementary Table S4The network modules for the specific stage of heart differentiation

Paper: PMC5652025
